Source: Rummagene, which extracts columns of genes from supplementary tables. Genes are given as human symbols even where the study used another organism, and not in the table's order.

Genes (2000): AAAS, AARS1, AARS2, AASS, ABCB7, ABCE1, ABCF1, ABCF2, ABHD10, ABHD11, ABLIM1, ABT1, ABTB3, ACAD11, ACAT1, ACAT2, ACIN1, ACLY, ACO2, ACOT13, ACOT7, ACOT8, ACOT9, ACP1, ACTBL2, ACTL6A, ACTN1, ACTN4, ACTR1A, ACTR2, ACTR3, ACTR6, ADAR, ADD1, ADD2, ADH5, ADISSP, ADK, ADNP, ADNP2, ADPGK, AFF4, AGK, AGO2, AGPS, AGTPBP1, AHCTF1, AHCY, AHNAK, AHSA1, AIDA, AIFM1, AIMP2, AIP, AKAP17A, AKAP8, AKNA, AKR1B1, ALB, ALDH18A1, ALDH1B1, ALDH2, ALDH3A2, ALDH7A1, ALDH9A1, ALDOA, ALDOC, ALKBH3, ALKBH5, ALMS1, ALYREF, AMDHD2, AMOT, AMOTL1, AMOTL2, AMPD2, AMZ2, ANAPC1, ANAPC10, ANAPC4, ANK2, ANK3, ANKFY1, ANKRD11, ANXA2, ANXA5, AP1B1, AP2A1, AP2A2, AP2B1, AP2M1, AP2S1, AP3B1, AP3D1, AP3S1, APEX1, API5, APRT, APTX, ARCN1, ARF4, ARF6, ARGLU1, ARHGAP17, ARHGAP21, ARHGAP35, ARHGDIA, ARHGEF1, ARHGEF7, ARID1A, ARID2, ARID5B, ARMC5, ARPC1A, ARPC1B, ARPC2, ARPC3, ARPC4, ARPC5, ARRB2, ARSB, ASB6, ASCC3, ASH1L, ASH2L, ASNS, ASS1, ATAD2, ATG4B, ATIC, ATP13A1, ATP1A1, ATP5F1A, ATP5F1B, ATP5F1C, ATP6V0D1, ATP6V1B2, ATXN2, ATXN2L, AURKB, BABAM2, BAG3, BANF1, BAZ1A, BAZ1B, BAZ2A, BCAP31, BCAS2, BCAS3, BCKDHA, BCKDK, BCL11A, BCLAF1, BCOR, BCS1L, BDH2, BIRC6, BKGD, BLMH, BLVRA, BLVRB, BMI1, BMS1, BOLA2, BOP1, BPTF, BRCA1, BRCC3, BRD1, BRD4, BRIX1, BRMS1L, BRPF1, BUB3, BUD13, C11orf98, C1QBP, C1orf35, C3, C5orf24, C8orf82, CA2, CAD, CAMK2D, CAMK2G, CAND1, CANX, CAP1, CAPZA1, CAPZA2, CAPZB, CARM1, CARS2, CASK, CASP8AP2, CASZ1, CAT, CBLL1, CBR1, CBX3, CBX5, CCAR1, CCAR2, CCDC124, CCDC50, CCDC92, CCNL1, CCT2, CCT3, CCT4, CCT5, CCT6A, CCT7, CCT8, CDC14C, CDC20, CDC27, CDC42, CDC42EP1, CDC5L, CDC73, CDH11, CDK1, CDK12, CDK13, CDK4, CDKN2A, CDX2, CEBPZ, CECR2, CELF1, CENPC, CENPL, CENPV, CEP135, CEP170, CEP250, CEP350, CEP63, CFAP20, CFAP46, CFL1, CFL2, CGGBP1, CHAF1B, CHAMP1, CHD1, CHD1L, CHD2, CHD3, CHD4, CHD7, CHD8, CHD9, CHERP, CHID1, CHORDC1, CHTOP, CIAO1, CIAO3, CIRBP, CIT, CIZ1, CKAP4, CKAP5, CKB, CKMT1A, CLIC1, CLK2, CLK3, CLK4, CLN6, CLNS1A, CLTC, CMAS, CMTR1, CNBP, CNDP2, CNGA3, CNOT1, CNOT3, CNOT8, CNP, COBL, COIL, COL18A1, COLGALT1, COPA, COPB1, COPB2, COPE, COPZ1, COQ8A, CORO1A, CORO1B, CORO1C, CORO7, COTL1, COX4I1, COX5B, COXFA4, CPD, CPNE1, CPNE3, CPOX, CPPED1, CPSF1, CPSF2, CPSF3, CPSF4, CPSF6, CPSF7, CPVL, CREBBP, CRKL, CRNKL1, CROCC2, CROT, CRTC1, CRYZL1, CS, CSDE1, CSE1L, CSK, CSNK2A1, CSNK2B, CSRP1, CSRP2, CSTF1, CSTF3, CTBP1, CTBP2, CTCF, CTDNEP1, CTH, CTNNB1, CTNND1, CTPS1, CTR9, CTSC, CTSD, CTSZ, CTTN, CUL3, CWC22, CYB5R3, CYC1, CYFIP2, CYRIB, DARS1, DARS2, DAZAP1, DBN1, DBNL, DBR1, DBT, DCAF13, DCAF7, DCPS, DCTN1, DDB1, DDB2, DDI2, DDOST, DDX1, DDX10, DDX17, DDX18, DDX21, DDX23, DDX24, DDX27, DDX31, DDX39A, DDX39B, DDX3X, DDX42, DDX46, DDX47, DDX5, DDX50, DDX52, DDX54, DDX56, DDX6, DECR1, DECR2, DEK, DERL1, DHCR7, DHFR, DHRS7B, DHX15, DHX16, DHX30, DHX33, DHX34, DHX36, DHX38, DHX40, DHX8, DHX9, DIMT1, DIS3, DKC1, DLD, DLG5, DLST, DNAJA1, DNAJA3, DNAJB1, DNAJB11, DNAJB12, DNAJB6, DNAJC10, DNAJC11, DNAJC9, DNM2, DNMT1, DNMT3A, DNPEP, DOCK7, DPF2, DPH2, DPM1, DPP9, DPYSL5, DRG1, DRG2, DSTN, DTD1, DTYMK, DUSP11, DVL3, DYNC1H1, DYNC1I2, DYNLRB1, DYNLT1, E4F1, EBNA1BP2, ECPAS, EDF1, EEA1, EEF1A2, EEF1D, EEF1G, EEF2, EFTUD2, EGLN1, EHMT1, EHMT2, EIF2AK2, EIF2S1, EIF2S3, EIF3B, EIF3F, EIF3H, EIF3I, EIF4A1, EIF4A3, EIF4G1, EIF4H, EIF5A, EIF5B, EIF6, EIPR1, ELAC2, ELAVL1, ELOA, ELOB, ELP1, EMC1, EMC8, EMD, EMG1, EML4, EMX1, EMX2, ENO1, EP400, EPB41L2, EPC1, EPC2, EPM2AIP1, EPPK1, EPS8, ERAL1, ERBIN, ERCC3, ERCC4, ERCC8, ERGIC2, ERLIN2, ERP44, ESCO2, ESD, ESYT1, ETF1, ETFA, ETV6, EXD2, EXOC3L4, EXOSC1, EXOSC10, EXOSC2, EXOSC4, EXOSC7, EXOSC8, EZH2, EZR, FADS1, FAH, FAHD1, FAM120A, FAM120B, FAM120C, FAM91A1, FARP1, FARS2, FARSA, FARSB, FASN, FAU, FBL, FBRS, FBXO11, FBXO22, FCHSD1, FDXR, FECH, FEN1, FHL1, FHL2, FHL3, FIP1L1, FIZ1, FKBP4, FLII, FLNA, FLNB, FLYWCH1, FN3KRP, FOXP1, FRA10AC1, FRG1, FSCN1, FSIP2, FTO, FTSJ3, FUBP1, FUS, FXN, FYTTD1, GAL, GALK1, GALM, GALNT5, GANAB, GAPDH, GAR1, GART, GATA2, GATD1, GATD3, GBE1, GCN1, GDI1, GDI2, GDPGP1, GEMIN5, GFPT1, GGCT, GIPC1, GIT1, GLDC, GLI2, GLI3, GLIS2, GLO1, GLRX3, GLUD1, GLUL, GLYR1, GMPS, GNA11, GNA13, GNAI1, GNAI2, GNAI3, GNAS, GNAZ, GNB1, GNB2, GNL3, GOT1, GOT2, GPATCH8, GPHN, GPI, GPS2, GRB10, GRK2, GRSF1, GRWD1, GSK3A, GSR, GSTP1, GTF2H3, GTF2I, GTF3C1, GTF3C2, GTF3C3, GTF3C4, GTF3C5, GTPBP4, GZF1, H1-0, H1-10, H1-2, H1-3, H1-4, H2AC21, H2AX, H2BC12L, H4C1, HACD3, HADHA, HADHB, HAGH, HAT1, HCFC1, HDAC1, HDAC2, HDAC6, HDHD5, HEATR1, HELZ, HEY1, HIC2, HINT1, HINT2, HINT3, HK1, HK2, HMBS, HMCES, HMGA1, HMGB3, HMGN1, HMGN2, HNRNPA0, HNRNPA1, HNRNPA2B1, HNRNPA3, HNRNPAB, HNRNPC, HNRNPD, HNRNPDL, HNRNPF, HNRNPH1, HNRNPH2, HNRNPH3, HNRNPK, HNRNPL, HNRNPLL, HNRNPM, HNRNPR, HNRNPU, HNRNPUL1, HNRNPUL2, HOMER1, HOXA5, HOXC13, HOXC4, HP1BP3, HPF1, HSD17B10, HSD17B12, HSD17B4, HSP90AA1, HSP90AB1, HSP90B1, HSPA1B, HSPA4, HSPA8, HSPA9, HSPB1, HSPD1, HSPE1, HSPG2, HSPH1, HUWE1, IARS1, IBA57, IDE, IDH3B, IDH3G, IFIT5, IFT25, IGF2BP1, IGF2BP2, IK, ILF2, ILF3, ILK, ILKAP, IMMT, IMP3, IMP4, IMPA1, IMPDH2, ING3, INO80, INPP1, INPP4A, INPP5A, INTS11, INTS15, INTS8, IPO7, IQGAP1, IQGAP3, IRF6, ISG20L2, ISL2, ISOC1, ISYNA1, ITIH4, ITPR2, JADE3, JMJD1C, JPT2, KANSL1, KARS1, KAT7, KCMF1, KCNC4, KCTD12, KDM1A, KDM1B, KDM2A, KDM3B, KDM5A, KDM6A, KHDRBS1, KIF18B, KIF20A, KIF22, KIF2A, KIF4A, KIF5B, KIFAP3, KLF12, KLF13, KLF16, KLF3, KLF4, KLHL35, KMT2A, KMT2B, KMT2D, KMT5C, KPNB1, KRAS, KRR1, KTN1, L2HGDH, L3HYPDH, L3MBTL3, LANCL1, LARS1, LAS1L, LASP1, LBR, LDHA, LDHB, LEF1, LEMD3, LENG8, LEO1, LGMN, LIG3, LIMA1, LIMD2, LIMS1, LIPT2, LLGL1, LMAN1, LMAN2, LMF2, LMNA, LMNB1, LMNB2, LRBA, LRCH2, LRP1, LRPAP1, LRPPRC, LRRC40, LRRC47, LRRC57, LRRC63, LRWD1, LSG1, LSM12, LSM2, LSM3, LSM8, LUC7L, LUC7L2, LUC7L3, LYAR, LYPLA1, MACF1, MACROH2A1, MACROH2A2, MAD2L1, MAGOH, MAGT1, MAK16, MALT1, MAP1B, MAP1S, MAP2K1, MAP4K4, MAP4K5, MAP7, MAT2A, MAT2B, MATR3, MAX, MAZ, MBD3, MBTD1, MCAT, MCCC2, MCM2, MCM3, MCM4, MCM5, MCM6, MCM7, MCTS1, MDC1, MDH1, MDH2, MDN1, MEAK7, MECOM, MECP2, MED1, MED18, MED20, MED23, MEMO1, METAP1, METTL14, METTL17, METTL2B, METTL3, MGST3, MIF, MIOS, MKI67, MKRN2, MLEC, MMUT, MNX1, MOGS, MORC2, MOV10, MPDU1, MPG, MPP2, MPPED2, MRE11, MRGBP, MRI1, MRPL10, MRPL16, MRPL19, MRPL2, MRPL21, MRPL22, MRPL23, MRPL24, MRPL27, MRPL3, MRPL37, MRPL39, MRPL4, MRPL45, MRPL49, MRPL57, MRPS11, MRPS14, MRPS22, MRPS30, MRPS34, MRPS5, MRPS7, MSH2, MSH3, MSH6, MSI1, MSI2, MSN, MT-CO2, MT-ND5, MTA1, MTA2, MTA3, MTAP, MTCH2, MTCL1, MTF2, MTG1, MTHFD1, MTHFS, MTMR3, MTREX, MUC16, MYBBP1A, MYDGF, MYG1, MYH10, MYH9, MYL6, MYO18A, MYO1B, MYO1C, MYO1D, MYO1E, MYO5A, MYO6, MYO9B, NAA10, NAA40, NAA50, NACA, NADK2, NAMPT, NANS, NARS1, NARS2, NAT10, NBN, NCAPD3, NCAPG, NCAPG2, NCAPH, NCBP2, NCKAP1, NCOA5, NCOR1, NCOR2, NDC1, NDUFA10, NDUFA11, NDUFA12, NDUFA13, NDUFA6, NDUFA8, NDUFA9, NDUFAF3, NDUFB4, NDUFS1, NDUFS3, NDUFS6, NDUFS7, NDUFV1, NDUFV2, NEBL, NEDD8, NF1, NF2, NFATC1, NFIC, NFIX, NFXL1, NFYA, NGDN, NHERF2, NHSL2, NIF3L1, NIFK, NIPBL, NIPSNAP1, NIPSNAP2, NKRF, NKTR, NLE1, NLRX1, NME4, NMT1, NNT, NOB1, NOC2L, NOC3L, NOL10, NOL11, NOL6, NOLC1, NONO, NOP10, NOP16, NOP2, NOP56, NOP58, NPEPPS, NPLOC4, NPM1, NRAS, NRIP3, NSA2, NSD2, NSD3, NSDHL, NSMCE2, NSMCE4A, NSRP1, NSUN2, NSUN5, NT5C2, NTHL1, NTPCR, NTRK1, NUCLEOLIN, NUDC, NUDT1, NUDT16, NUDT16L1, NUDT19, NUDT21, NUMA1, NUP107, NUP133, NUP155, NUP160, NUP188, NUP205, NUP210, NUP214, NUP37, NUP43, NUP93, NUP98, NUTF2, NXF1, OGDH, OGT, OLA1, OR13H1, ORC5, OSBP, OSBPL8, OSBPL9, OTUB1, OXA1L, P4HB, PA2G4, PAAF1, PABPN1, PAF1, PAFAH1B1, PAFAH1B2, PAFAH1B3, PAICS, PAK1IP1, PALB2, PALD1, PAPSS2, PARD3, PARD6G, PARK7, PARN, PARP1, PATL1, PATZ1, PAXIP1, PBRM1, PBX1, PC, PCBP1, PCBP2, PCF11, PCGF1, PCID2, PCMT1, PCNA, PCNT, PCYOX1, PDCD11, PDCD2, PDE12, PDE8A, PDHA1, PDIA6, PDK3, PDLIM1, PDLIM5, PDLIM7, PDS5B, PDXK, PDXP, PDZD11, PEBP1, PELO, PELP1, PEPD, PES1, PFAS, PFN1, PFN2, PGAM5, PGD, PGK1, PGLS, PHB1, PHB2, PHC3, PHF2, PHF21A, PHF3, PHF6, PHGDH, PHIP, PHRF1, PI4KB, PIAS1, PIAS4, PIGK, PIK3R4, PIP4K2C, PIR, PITHD1, PKM, PKN1, PKP2, PLCB3, PLCD3, PLCG1, PLD3, PLEC, PLEKHA5, PLEKHA7, PLOD1, PLOD3, PLRG1, PLS3, PMPCA, PMPCB, PMS2, PNKP, PNO1, PNP, PNPO, POFUT1, POGZ, POLA1, POLD1, POLD2, POLDIP2, POLDIP3, POLR1A, POLR1B, POLR1C, POLR1E, POLR1F, POLR2A, POLR2B, POLR2C, POLR2E, POLR2G, POLR2H, POLR2I, POMT2, POP1, POTEE, PPA1, PPAN, PPAT, PPFIA1, PPHLN1, PPIA, PPIB, PPID, PPIF, PPIG, PPIH, PPIL1, PPIL3, PPIL4, PPIP5K2, PPM1A, PPME1, PPOX, PPP1CA, PPP1CB, PPP1CC, PPP1R10, PPP1R26, PPP1R8, PPP2R2A, PPP3CC, PPWD1, PRDM10, PRDM15, PRDM16, PRDM2, PRDX1, PRDX2, PRDX3, PRDX4, PRDX6, PREP, PRIM1, PRIM2, PRKAA1, PRKACA, PRKAG1, PRKAR2A, PRKCI, PRKDC, PRMT1, PRMT3, PRMT5, PRP4K, PRPF19, PRPF31, PRPF38A, PRPF38B, PRPF4, PRPF40A, PRPF6, PRPF8, PRPSAP1, PRPSAP2, PRR12, PRR16, PSAT1, PSMA1, PSMA2, PSMA3, PSMA5, PSMA6, PSMA7, PSMB1, PSMB2, PSMB3, PSMB4, PSMB5, PSMB6, PSMB7, PSMC2, PSMC4, PSMC6, PSMD1, PSMD10, PSMD12, PSMD14, PSMD2, PSMD3, PSMD6, PSMF1, PSPC1, PSPH, PTBP1, PTDSS1, PTGES3, PTGR3, PTPMT1, PTPN11, PTPN13, PTRH2, PUF60, PUS1, PWP2, PYGL, QSER1, QTRT1, QTRT2, RAB10, RAB13, RAB14, RAB1A, RAB1B, RAB21, RAB2A, RAB32, RAB35, RAB5A, RAB5B, RAB5C, RAB6A, RAB7A, RAB8A, RAB8B, RAB9A, RABEPK, RABL3, RAC1, RAC3, RACK1, RAD21, RAD50, RADX, RAE1, RAI1, RAI14, RALA, RALB, RALGAPA1, RALY, RAN, RANBP2, RANBP9, RAP1A, RAP2B, RAPGEF2, RAPGEF6, RAVER1, RAVER2, RBBP4, RBBP6, RBBP7, RBM10, RBM12B, RBM14, RBM15, RBM15B, RBM17, RBM19, RBM22, RBM25, RBM27, RBM28, RBM3, RBM33, RBM39, RBM4, RBM4B, RBM6, RBM7, RBMX, RBMX2, RBMXL1, RBPJ, RCC1, RCC1L, RCC2, RCL1, RCN1, RCN2, RDH13, RECQL, REPIN1, REXO4, RFC3, RFC5, RHOA, RHOG, RHOT2, RIF1, RING1, RIOX2, RLF, RLIG1, RNF112, RNF2, RNF20, RNF40, RNF44, RNH1, RNPEP, RNPS1, RP2, RPA1, RPA2, RPA3, RPF1, RPF2, RPL10, RPL10A, RPL11, RPL12, RPL13, RPL13A, RPL14, RPL15, RPL17, RPL18, RPL18A, RPL19, RPL21, RPL22, RPL23, RPL23A, RPL24, RPL26, RPL27, RPL27A, RPL28, RPL29, RPL3, RPL30, RPL31, RPL32, RPL34, RPL35, RPL35A, RPL36, RPL37, RPL38, RPL4, RPL5, RPL6, RPL7, RPL7A, RPL7L1, RPL8, RPL9, RPLP0, RPLP2, RPN1, RPN2, RPP30, RPP40, RPRD1A, RPRD1B, RPRD2, RPS10, RPS11, RPS13, RPS14, RPS15, RPS15A, RPS16, RPS17, RPS18, RPS19, RPS2, RPS20, RPS21, RPS23, RPS24, RPS25, RPS26, RPS27, RPS27L, RPS3, RPS3A, RPS4X, RPS5, RPS6, RPS7, RPS8, RPS9, RPSA, RPUSD4, RRAS, RRAS2, RREB1, RRM1, RRM2, RRP12, RRP1B, RRP7A, RRP9, RRS1, RSBN1, RSF1, RSL1D1, RSL24D1, RSRC2, RTCA, RTCB, RTF2, RUVBL1, RUVBL2, RXYLT1, SAE1, SAFB, SAFB2, SALL2, SAMM50, SAP130, SAP18, SARNP, SART1, SATB2, SCAF4, SCAF8, SCLY, SCRIB, SCRN1, SCYL2, SDF2, SDF2L1, SDHA, SEC13, SEC16A, SEC22B, SEC24B, SEC24C, SEC31A, SEH1L, SENP1, SEPTIN10, SEPTIN11, SEPTIN6, SEPTIN7, SEPTIN8, SEPTIN9, SERBP1, SERPINB6, SERPINH1, SETD1A, SETD1B, SF1, SF3A1, SF3A2, SF3A3, SF3B1, SF3B2, SF3B3, SF3B4, SF3B6, SFPQ, SFSWAP, SFXN1, SGF29, SGTA, SH3PXD2B, SHMT1, SHMT2, SHPRH, SIK1, SIN3A, SIPA1, SIPA1L3, SKIC2, SKIC8, SLC22A9, SLC25A1, SLC25A10, SLC25A11, SLC25A13, SLC25A19, SLC25A3, SLC25A5, SLC25A6, SLFN11, SLTM, SLX4, SMAD1, SMAD3, SMAD4, SMARCA1, SMARCA2, SMARCA4, SMARCA5, SMARCB1, SMARCC1, SMARCC2, SMARCE1, SMC1A, SMC2, SMC3, SMC4, SMC6, SMCHD1, SMPD4, SMS, SMU1, SND1, SNIP1, SNRNP200, SNRNP40, SNRNP70, SNRPA, SNRPA1, SNRPB2, SNRPD1, SNRPD2, SNRPD3, SNRPE, SNRPF, SNUPN, SNX27, SOD1, SON, SORD, SP1, SP3, SP4, SPANXN5, SPATS2, SPCS3, SPEN, SPIN1, SPTA1, SPTAN1, SPTBN1, SPTBN2, SPTY2D1, SRBD1, SRC, SRCAP, SRM, SRP14, SRRM2, SRRT, SRSF1, SRSF10, SRSF11, SRSF12, SRSF2, SRSF3, SRSF5, SRSF6, SRSF7, SRSF9, SS18, SSB, SSBP1, SSH2, SSR3, SSRP1, STAMBP, STAMBPL1, STIM1, STIM2, STOM, STOML2, STRAP, STRBP, STRN, STRN4, STT3B, STUB1, SUB1, SUCLG1, SUFU, SUGP2, SUMO1, SUMO2, SUN1, SUPT16H, SUPT5H, SUPT6H, SURF6, SUZ12, SVIL, SYNCRIP, SYNE1, SYNE2, SZT2, TAF15, TAF4, TAF5, TAGLN2, TALDO1, TAOK1, TAOK3, TARDBP, TARS1, TASOR, TBCB, TBCC, TBL3, TBP, TCF20, TCOF1, TCP1, TEAD1, TEAD4, TENT2, TES, TEX10, TFAM, TFAP2A, TFAP2C, TFAP4, TFCP2, THOC2, THOC3, THOC5, THOC6, THOP1, THRAP3, TIA1, TIAL1, TIMM13, TIMM44, TIMM50, TIPRL, TJP1, TJP2, TKT, TLE1, TLE3, TLK1, TLK2, TLN1, TLX1, TMCO1, TMED10, TMEM201, TMEM33, TMLHE, TMPO, TNKS2, TNRC18, TNS3, TOLLIP, TOMM22, TOMM40, TOP1, TOP2A, TOP2B, TP53, TP53BP1, TPI1, TPP1, TPR, TRA2A, TRA2B, TRAF2, TRAF6, TRAF7, TRAP1, TRIM26, TRIM28, TRIO, TRIP12, TRIP6, TRIR, TRMT1L, TRMT61A, TRPS1, TRPT1, TRRAP, TSEN34, TSFM, TSLIG3A, TSR1, TTC38, TTF1, TTF2, TTLL12, TTN, TUBA1A, TUBA1B, TUBB, TUBB2A, TUBB2B, TUBB4A, TUBB4B, TUBB6, TUBGCP6, TUFM, TUT4, TWF1, TWF2, TXNDC12, TXNL1, TXNRD2, TYMS, U2AF1, U2AF2, U2SURP, UBA1, UBAP2, UBAP2L, UBE2D3, UBE2I, UBE2M, UBE2S, UBLCP1, UBN1, UBR4, UBTF, UCHL1, UCHL3, UCHL5, UFD1, UGP2, UHRF1, UHRF2, UMPS, UNC80, UNG, UNK, UPF1, UQCRC1, UQCRC2, UQCRFS1, UQCRH, UQCRQ, URB1, USO1, USP10, USP14, USP22, USP36, USP39, USP42, USP48, USP5, USP6NL, USP7, USP9X, UTP11, UTP15, UTP18, UTP20, UTP25, UTP4, UTP6, UTRN, VARS1, VCP, VDAC1, VDAC2, VDAC3, VEZF1, VIM, VIRMA, VPS13D, VPS26A, VPS26B, VPS29, WAC, WAPL, WARS1, WDFY1, WDR1, WDR12, WDR13, WDR18, WDR24, WDR3, WDR33, WDR36, WDR43, WDR46, WDR5, WDR73, WDR74, WDR75, WDR76, WDR77, WDR82, WDR89, WDTC1, WIZ, XPNPEP3, XRCC1, XRCC3, XRCC5, XRCC6, XRN1, XRN2, YARS2, YBX1, YEATS4, YES1, YKT6, YLPM1, YME1L1, YTHDC1, YWHAE, YWHAG, YWHAZ, YY1, ZBTB11, ZBTB12, ZBTB14, ZBTB17, ZBTB24, ZBTB33, ZBTB35, ZBTB40, ZBTB43, ZC3H13, ZC3H4, ZC3HAV1, ZDHHC13, ZEB1, ZEB2, ZFAND1, ZFHX3, ZFHX4, ZFP1, ZFP62, ZFP64, ZFP91, ZFR, ZFTA, ZHX3, ZIC5, ZKSCAN1, ZKSCAN8, ZMIZ1, ZMYM3, ZNF100, ZNF106, ZNF112, ZNF121, ZNF134, ZNF143, ZNF146, ZNF148, ZNF16, ZNF160, ZNF174, ZNF184, ZNF200, ZNF205, ZNF207, ZNF217, ZNF219, ZNF24, ZNF273, ZNF274, ZNF280C, ZNF292, ZNF3, ZNF316, ZNF317, ZNF318, ZNF32, ZNF324, ZNF326, ZNF335, ZNF346, ZNF358, ZNF362, ZNF384, ZNF408, ZNF420, ZNF432, ZNF444, ZNF445, ZNF446, ZNF451, ZNF462, ZNF48, ZNF512, ZNF516, ZNF518B, ZNF524, ZNF536, ZNF543, ZNF566, ZNF568, ZNF573, ZNF574, ZNF579, ZNF580, ZNF581, ZNF587, ZNF592, ZNF598, ZNF605, ZNF608, ZNF609, ZNF616, ZNF623, ZNF629, ZNF638, ZNF644, ZNF646, ZNF649, ZNF660, ZNF664, ZNF667, ZNF668, ZNF687, ZNF688, ZNF691, ZNF711, ZNF732, ZNF740, ZNF746, ZNF76, ZNF768, ZNF771, ZNF773, ZNF777, ZNF784, ZNF787, ZNF8, ZNF800, ZNF84, ZSCAN25, ZSCAN26, ZSCAN29, ZSWIM8
Column: 41467_2021_25252_MOESM4_ESM.xlsx-Proteins-Gene_Symbol
Caption: High-performance liquid chromatography-mass spectrum (HPLC-MS) analyses in His-TOP**1**  Supplementary Data 1

Paper: PMC8373905
